Paper: PMC8896945
Gene lists read by software from the paper's tables and supplementary files (Rummagene). Names were converted to human gene symbols, whatever the organism studied; row order is not kept.

Column: CIN2022-4487254.nxml--Subjects; CIN2022-4487254.nxml--Subject
Caption: From **Table 6**  Online recognizing accuracy for the age group 29–40 using the AR Yule-Walker features with FFNNCSAForwardS11S12S13S14S15S16S17S18S19S20Total
Genes (7): RPS13, RPS15, RPS16, RPS17, RPS18, RPS19, RPS20
